Paper: PMC8629406
Gene lists read by software from the paper's tables and supplementary files (Rummagene). Names were converted to human gene symbols, whatever the organism studied; row order is not kept.

Column: oncotarget-12-2404-s003.xlsx-Sheet1-Unnamed_2
Genes (65): PPP2R1A, AKT2, BMP7, WNT1, ABCB1, MET, IGF1R, SNAI1, CD44, EGFR, DROSHA, CHEK2, ATR, BRIP1, DICER1, TGFB3, RAD51, PTEN, ERCC1, ZEB1, MYD88, TWIST1, THBS2, ID4, NOTCH3, ATM, TOP2A, ERBB2, TP53, MSH2, AKT1, CTNNB1, TLR4, ARID1A, CDKN1A, MLH1, COL3A1, FGFR2, FOXL2, CDH1, BRCA1, CCND1, TGFBR2, KRAS, BRCA2, FN1, PIK3CA, EMSY, VCAM1, TOP1, FANCF, TOP2B, BRAF, RB1, BAMBI, CDK12, FOXM1, TUBB3, VIM, NF1, MTOR, PDGFRB, LAMC3, CCNE1, CDKN2A

Column: oncotarget-12-2404-s004.xlsx-Sheet1-Unnamed_3
Genes (28): CDH1, PTEN, ATR, AKT2, TOP2B, BAMBI, VCAM1, MLH1, PIK3CA, TOP2A, TWIST1, DICER1, COL3A1, FOXL2NB, DROSHA, BRAF, CTNNB1, BRCA2, RB1, TGFB3, ETFRF1, EGFR, ID4, EMSY, ATM, TP53, ARID1A, BRCA1
